Paper: PMC5642618
Gene lists read by software from the paper's tables and supplementary files (Rummagene). Names were converted to human gene symbols, whatever the organism studied; row order is not kept.

Column: oncotarget-08-71070.nxml--Symbol
Caption: In this study, 1**2**  List of candidate markers aberrantly expressed in hepatocellular carcinomaPRMT5NRAGEMAGED2MAGED4PDSS2SAMSN1KAL1DPYSL3DENND2DAJAP1BTG1GPR155
Genes (12): ANOS1, GPR155, PDSS2, DPYSL3, DENND2D, AJAP1, SAMSN1, MAGED1, BTG1, MAGED4, MAGED2, PRMT5
